Gene lists read by software from the paper's tables and supplementary files (Rummagene). Names were converted to human gene symbols, whatever the organism studied; row order is not kept.

Genes (10): C12orf57, C2, C3, C4A, C5, C6, C7, C9, PLAC8, SUPT20H
Column: 41598_2026_57706_MOESM1_ESM.docx-14-Table_S12_Bond_Lengths_for_C2

Genes (12): BBS9, C12orf57, C2, C3, C4A, C5, C6, C7, C9, PLAC8, SUPT20H, TBL1XR1
Column: 41598_2026_57706_MOESM1_ESM.docx-15-Table_S13_Bond_Angles_for_C2_1

Genes (8): C12orf57, C2, C3, C4A, C5, C6, C7, C9
Column: 41598_2026_57706_MOESM1_ESM.docx-17-Table_S15_Torsion_Angles_for_C2

Genes (9): C12orf57, C2, C3, C4A, C5, C6, C7, C9, SUPT20H
Column: 41598_2026_57706_MOESM1_ESM.docx-17-Table_S15_Torsion_Angles_for_C2_1

Paper: PMC13550580
